Paper: PMC9297641 (part 79 of 92)
Source: Rummagene, which extracts columns of genes from supplementary tables. Genes are given as human symbols even where the study used another organism, and not in the table's order.

Column: 12920_2022_1306_MOESM3_ESM.xlsx-GO_gene_sets_used_in_the_GSEA-Unnamed_284
Caption: Additional file 3. GO and KEGG gene sets used in the GSEA
Genes (325): PRR7, SLC30A1, NDUFB11, ATP6V0A1, GNAT2, CAPZA2, ZNF225, CCL19, RCN1, CHD7, PCBP4, TIMM8A, REST, CAND1, PIGB, PDE6G, TRERF1, RPGRIP1, PEX16, SMARCA4, FGA, ILKAP, NIPBL, PGM3, RPL13, AGL, TMEM106B, SEMA4G, BMP5, TRIM8, FBN2, EED, SORL1, MPL, ZNF224, PRKCE, VRK1, BRCA2, ITGB1BP1, FZD1, RNF40, TFAP2A, CEP55, TAL1, CTBP1, CBL, PABPN1, CHRNA6, IFT81, RFX5, NR1H2, TRIM45, PFN2, PPP3CA, KNDC1, RERE, DUSP22, CLK4, SLC44A2, PSMD3, THBD, FGF19, PTGS1, DHDDS, POU5F1, MAP3K7, SEMA3G, PSMC5, PSMD11, CTNNB1, SETD1A, PON2, ROM1, PSMD12, ADIPOQ, GATA4, MFAP5, CYP4F11, TEK, S100A9, ARID5B, RHBDD1, TPM2, SPTAN1, HBA2, GRIPAP1, DCAKD, PTTG1, UCHL1, TP53, NTNG1, WDR46, ZSWIM6, VASP, SCP2, RAP1A, NUP88, CDKN1C, CCNE1, NPY2R, SLC1A4, TNFSF14, SOCS1, ATP1A3, PRKG1, TESK1, UBE2G2, ITLN1, WNT11, RTN4R, CASP3, IGF1, PRDM9, NR1H4, GMNN, NDRG1, FGF3, SIAH1, NR3C1, NDEL1, AFF4, LDB1, TP53RK, YWHAZ, PTPRQ, IER3IP1, BCAP31, REN, PDE6B, OGDH, RPL23, MTA2, CCDC40, DDIT4, PGAM1, IL10RA, ASCL1, ISCU, TNFAIP3, SNAP29, CCNB1, LHX4, MAP1LC3B, PLEKHA1, NDUFS4, PAX4, PODXL, TRPC1, PRDX1, PRNP, TIMP2, MRPL14, UCN, VAMP8, SET, DPM1, RPS29, SH3GL3, RPL26, UBTF, FBXW11, TMEM59, CD8A, BMPR1A, POF1B, SNAP25, PKD1L1, BTRC, IDS, C1QB, ACTN1, STAT6, RAC1, DRD3, PANK2, CEP76, SART1, FIGNL1, MRPL47, PEX12, NAGLU, ARG1, CSPP1, USP27X, SPRY4, MKNK1, CAT, PSENEN, CCL3, CNP, GRIA2, CUL4B, STAT2, HRAS, WNT7A, SYVN1, TGFB1, AGRN, ENY2, SDCCAG8, NLGN3, AKT2, IRF2BP2, PRPF8, BMP2, PCDH19, TKT, SCNN1G, UBE2N, MAP2K2, DTNBP1, LAMA2, LY6G5B, KIF9, CDC42, DDA1, TUBG1, MRPS35, MYCN, SLC22A4, IFT57, MESP2, SLC6A8, MYADM, DMXL2, IDH2, TFRC, DNAJC3, EFEMP2, ABCG5, RBM8A, PKD2, SOCS6, MAK, DNMT3A, SPTBN4, SLC25A22, STEEP1, KIF11, IFT140, TRAF6, PHF6, ZBTB16, SYTL5, SPHK2, TGFBR2, BMP6, PER2, LGMN, RIPK4, CEP290, PROK2, S100A8, UBE3A, CSNK2A1, LPIN3, S100A1, CFTR, USP46, HDAC3, MECP2, STK11, SLC16A2, PTPRS, SDC3, SAV1, MKKS, SULT2B1, MAP2K1, PSMD5, IL33, PTPN11, CSF1R, FOXP1, FGF23, XYLT1, NAPA, BCL3, PRKACB, NDUFB8, ABHD6, CAMK2D, STK24, PEX6, PRDM14, HMGN3, SFRP1, NUDT18, GUCA1B, SPP1, ANKRD27, PLOD1, CPAP, SLC30A5, CALCA, SYT5, COLQ, SEC24C, DDI2, PTTG1IP, VAV2, CD81, MRPS24, UBE2B, MTHFD1, LAPTM5, CPLX1, GALE, PTK6, RB1, SLC6A4, SEMA3F, ADAR, PRSS12, SV2A, DPM2, CNOT6, SLC28A1, HMGA2, SLAMF1, SHMT2, HLA-DRA, SLC8A2, PANK4, RAB27B

Column: 12920_2022_1306_MOESM3_ESM.xlsx-GO_gene_sets_used_in_the_GSEA-Unnamed_285
Caption: Additional file 3. GO and KEGG gene sets used in the GSEA
Genes (323): BAIAP3, SMARCB1, PPP2R5D, ABCG8, UBQLN2, BUB1, MAD1L1, SMARCE1, PICK1, IFT52, CEP63, KY, SMARCD2, GCC2, RNF6, TBX22, TRIP4, FZD6, KHSRP, RPL15, SMTN, NUP214, RFXAP, LITAF, NOS3, SH3BP2, APOBEC3G, CAV1, RAC2, MAP2K2, PRKACB, NDUFB10, SON, ERCC3, TBX6, CDC25C, TP53BP2, MAP2K4, PLCB4, PTPRN, GAD1, PINK1, ASRGL1, NCF1, TUBB3, MMP2, FZD5, NEUROD2, OFD1, ABCC9, ZNF226, PGS1, MAB21L1, NR2F2, TNFSF9, CUL3, PSMD1, STK11, MTHFR, CCL5, SRP54, PKNOX1, SPATA20, WNT7B, TGIF1, NIPBL, S100A8, UBE2H, SPG7, LZTR1, RCN2, SET, ZSWIM4, CAPZB, TKT, ERCC1, KL, KLF4, PTS, MYSM1, CLEC7A, PICALM, PIGM, SLC8A3, HLA-A, GCLC, PPARA, ARSB, TRPC4, SEC24C, SEMA4C, SLC2A1, TF, WDR35, PPP1CB, ALDOA, RAD51, PRPF8, TRAF3, SLC25A20, FIP1L1, CD8B, PPP2R3C, SESN2, RBCK1, PRKDC, XPA, CD1A, SLC24A1, RFK, ASAH1, GPR84, LY6G6D, CDC42, MAPK11, UPF3B, EIF4G1, C1QC, TFR2, FARS2, STAG2, TCF20, SPTA1, GBA1, GAN, LMNB2, THBS1, UCHL1, PEX6, MRPS35, UMOD, RIN2, COX4I2, BGN, KALRN, POMGNT1, HBB, SETD3, BRIP1, TMSB10, SMARCA4, ARHGEF7, SGCB, WNT2B, CD81, KIF15, BTNL2, TBP, CASP3, SLC28A3, ACTB, HLA-DPB1, ALAS2, PYGL, XRN1, MELK, OPN1SW, IFT74, USP9X, WAS, DAZ3, CTNNAL1, MME, ZC3H8, BMPR2, LAMA2, PSMD4, CCL21, NDFIP1, PGM5, BMP6, HDAC3, PSMB8, LTBP4, CNOT3, RGS4, SREBF1, DACT1, SFRP1, CDC6, CAND1, TIMP4, BCAR3, SCT, DPYSL5, PRPF4, MAP3K7, TOX, FANCE, CBLB, BMP1, SOX4, DYRK3, LPL, CCND1, PRKX, PGAM2, NFKBIZ, SCYL1, RPL27, SCARF1, DOLPP1, KEAP1, MRPS26, MRPS15, SSH1, RAB5C, SEMA4A, CNKSR2, ITGB1BP1, ZNF335, PURA, SLC19A1, RAB2B, CEACAM1, NUP85, PDE6G, PSMD11, MKKS, IQSEC1, PSMD7, RPS27, ZFP36, SPTBN1, BAIAP2L2, CD177, USP8, MCM8, SH3PXD2B, EXOC8, CHPT1, THOC1, SEMA4G, CSF1R, PSMD12, ROCK1, SAA1, CASK, CPLX1, LPXN, STAR, LIN7A, SMYD2, PRRT1, XRCC4, KCNK17, PRKCE, LAS1L, VAMP3, PTGS2, NR1H4, HMBOX1, GLRA1, SUPV3L1, CAMK2G, SLC30A1, SGPP1, PREPL, TRIB3, RPGRIP1, HELB, PCCA, BRCA2, RRAGC, TNFRSF1B, TNFSF10, FGF20, AMIGO1, VPS11, BLM, POLR1D, VCAM1, CD164, TWIST2, CCNF, HMGA2, FBXW11, PRC1, COQ9, SCN9A, PTK7, UCN, SPIRE1, EDNRB, ZNF185, UBE2B, SDHC, TFDP2, PRDX1, TSPYL2, MTMR2, RGS1, RERE, MYCN, IQSEC2, GPHN, RBM20, ARL2BP, HPS1, RPS3, UBL5, SLC26A6, FTO, PKN1, CHRNA7, VAV1, DUSP26, PSMD13, GPX4, BMP7, COLQ, ENPP1, TESK1, UCP2, FBN1, TGFB3, CCL28, PRKAA1, SLC30A2, ARX, KCNJ1, LDB1, RAP2A

Column: 12920_2022_1306_MOESM3_ESM.xlsx-GO_gene_sets_used_in_the_GSEA-Unnamed_286
Caption: Additional file 3. GO and KEGG gene sets used in the GSEA
Genes (313): RAC1, GOLGA5, PSMD5, SNX3, DAZ2, PIK3CA, SYMPK, DYNLT3, ATP6AP1, JAM3, STAT5B, COIL, AAAS, MVP, SPTAN1, ABCB11, TBC1D23, THBS4, SPTBN2, PPP3CA, GUF1, AFF4, ZYX, BLK, ZNRF1, SLC39A8, TP53, PHACTR4, SEC24C, BCL9, MRPS22, AP3D1, TGFBR1, ATRX, TOE1, BEX1, NUP107, VCL, IFIH1, GABRG2, PSMD2, RPS17, QDPR, SET, THRAP3, ADAM9, RAPSN, ZNF227, TGFBR2, CSDE1, ZNHIT3, MBD5, PRKACA, MAGEF1, CCL2, PPCS, YTHDF1, TGIF1, RET, FGFRL1, YWHAB, AZI2, SLC2A4, LRRK2, MAP2K4, FUS, VAV2, DDX31, OR11H12, USP8, ALG13, MYOM1, SLIT2, UBE3B, CROT, PRPF3, CHST11, LRRK1, DHDDS, MTMR14, MAPK1, LINS1, PTPN11, JUP, BRIP1, TTC12, PCYT1B, STAMBP, C1R, CAV1, NPC1, SLC8A1, MIPEP, TFAP4, ZNF541, COL11A2, DYNLRB1, BRAF, SLC18A2, CHST3, TCP11, UBE2V2, MIER1, EXOSC4, BRSK1, PRNP, CRTAM, LBR, NTSR1, ACTB, DGUOK, PIGB, ELL, PSMD8, LRTM2, XYLT1, SLC4A1, ADIPOQ, RFWD3, CEACAM1, PROC, POLR3D, TOR1A, ARL13B, TGFB3, CLCN7, PTK2, FTO, TRIM54, RALA, DHX35, SREBF2, SYDE2, PLEKHF1, SLC33A1, TRAF6, CD81, BCL2, PXK, SON, EMD, RELN, RASSF2, MEI1, KLF4, CPNE6, PLCG1, PHKA1, EIF4EBP3, NR1D2, ARHGDIA, SLC35C1, NGLY1, TF, ESPL1, MKKS, CD276, STUB1, RPA1, CRB1, WNT5B, NHERF1, PTEN, CD1C, CD80, CDH1, WRN, CAMK4, SLC16A7, SYT3, CEP290, SMARCAL1, ATG3, CCL8, UVRAG, ACRBP, TGFB1, CD84, WNT10B, SLC25A13, SFRP2, SCD5, MAP2K1, ASPM, SRP54, NDUFC1, GABRD, TBX18, RPS20, ACADSB, SCARB1, TLR3, MRPS11, ITCH, BAP1, YTHDC2, CREBBP, ARL2BP, SIL1, PLOD3, PGD, EIF2AK2, PSMD13, SURF1, PTAFR, SACS, TRIM8, UCP1, CDC23, PRDM9, LOXL3, LDB1, CPLX1, MYH3, USP9X, DTNA, SLC20A1, SOD1, SYK, SLC3A1, MAPK8, CUEDC2, RPL17, CDK5RAP3, SGCE, SLC16A2, C9orf72, TBX20, SPG7, RPS6KB1, GATA1, NMNAT1, SPTBN4, MRPS24, GNAS, SLC30A3, SRY, TRPC5, IMP4, POMGNT1, HEG1, BMP7, BCL3, PALS1, SDHC, MAP3K7, PARK7, TPR, SEMA6A, RAB4A, FGA, SOX10, PPARD, ARHGAP24, ATP6V1A, PDXP, TPI1, ADAM19, ACAD8, PKMYT1, SNRPB, ANKS1B, INPP5E, CLDN1, CPT1A, CACHD1, ACAD10, SOCS3, CYP2R1, FOXH1, RAB4B, RAB5A, CD59, MAP1B, PIGO, CCDC28B, ARHGEF2, MICAL1, ADAR, NAPG, SPAG1, UGT2B4, CD14, PIGT, CSPP1, CCBE1, MAPKAP1, CLEC7A, CCL19, KALRN, SCYL1, NCK2, MS4A1, UBE2A, ABCC9, RIPK2, RTTN, FERRY3, PHGDH, CDKN1C, VPS11, PINK1, SAA1, NDUFS1, LRIG2, SLC25A31, ABHD12, GALE, PHKG2, PTPRN2, KIT, PSME1, DACT1

Column: 12920_2022_1306_MOESM3_ESM.xlsx-GO_gene_sets_used_in_the_GSEA-Unnamed_287
Caption: Additional file 3. GO and KEGG gene sets used in the GSEA
Genes (307): SETMAR, SCARB1, SCT, MAPK3, SKIL, NDUFB3, FADD, AFP, KLHL7, DYSF, NAB2, HOXA1, CHMP1B, TRPV5, BRIP1, LHX1, SMPD1, TBC1D10A, PLAU, ARMC9, ERLIN2, ADAM17, PSME2, PTPN22, RAB5A, ST14, RTN4, BRSK1, SUMO1, SHC1, CARD11, CD1D, TCOF1, TCIRG1, GAB2, SFPQ, RAP1A, PER2, SLC33A1, PTPRC, ARL2BP, PSMD3, PPP2R3C, GPR143, SLC13A3, ITGA7, MRPS9, KY, RAC1, TFEB, SESN2, SERPING1, SMURF2, AHNAK, PRSS8, FGF23, VCP, FRMD4A, ITGB1BP1, SLC37A4, CDC34, YTHDC2, SPTB, IFT52, SLC25A22, SRP9, BTG2, HYLS1, ADA, ACVR2A, NR2F2, PPT1, RPL18, COL5A1, SMARCA4, NLRP1, UBE2A, EDA, CDC42, RRM2B, RAN, RNF6, UPF3B, PORCN, DYRK2, PIR, TNFRSF14, EPS8L3, UGT2B7, ACOX1, OPA3, ZBP1, RPA2, INTS1, EIF2AK2, MAP2K2, UCP2, RDX, CAPN1, PHKA2, PIF1, TFRC, CDH26, TRAF6, DOCK6, SMOC1, MYOD1, COX6B1, SYAP1, AHCY, BAZ1B, FKBP6, PSMC6, DMXL2, CIZ1, HDAC8, PRDM2, ATG3, MVK, SNAP25, MTMR12, MKKS, STX1A, MBD5, SLC20A2, PSMD7, EIF4G3, PRKCI, SEH1L, AZU1, FANCG, YTHDC1, KCNK6, NTNG1, SLC9A1, VIL1, SMO, YY1AP1, MYOCD, MAML2, BCAR3, POLR1C, RAC2, CBFA2T3, WASL, PTPN11, PTPN6, CD86, NT5C2, PYGO2, RELA, ITSN1, IDH3B, GALNS, RAD51C, ADNP, MIA, DCLRE1C, CIDEC, PREX1, CAV1, PPP3CA, SPTLC2, NPHP3, NCF1, ABCE1, DPH1, HYAL3, WNK1, KIFC2, MDH2, PPAT, BBS12, CACNG8, GTPBP3, PGK1, C1S, CAMK2G, PROS1, RAB11A, NDRG1, PTPRS, PPP1CB, SLC30A4, LPIN2, SPAST, CDC20, NEK1, PPFIBP2, TRPC6, PLAA, KLHL15, RPS7, CCL21, EPM2A, PSME1, PLP1, ATP6V1B2, RPL35A, LSS, PIGS, BMP7, AP3B2, ZNFX1, PPIA, CD79B, SLC6A8, DNAJC1, PSMD9, TNFSF14, SF3A2, AMIGO1, PMFBP1, ANKRD27, BDKRB2, FKBPL, ATM, DDOST, PTPRO, SEC24C, SEC24D, PTK6, HAP1, YWHAE, SRC, YTHDF1, GPR179, MRPS25, LIPE, SNCA, ELOVL7, UCHL1, USP46, EEFSEC, KCNAB2, ASXL1, ABCC6, SYNJ1, TAOK2, SLIT2, ASAH1, FBXO38, TAF1B, TRIM32, PPP1R14A, ACTN2, SDC1, RPS6KB1, TAF3, PIK3R1, CDCA3, SPI1, RBM8A, POLR1D, PLOD1, RAB24, TRIM24, HAL, MRPS15, C1QBP, AGTPBP1, ECE2, MON1A, ALDH18A1, SMARCAL1, CORO1B, ATN1, SPTBN4, ERGIC1, CEP290, CEP70, ZNHIT3, NUP37, NDUFC2, EBF3, NAPA, ADIPOQ, NTRK1, IDS, SELP, BRCA2, TLR4, MARK4, PML, AGTR2, TWIST1, MAFB, COL11A1, TGFBR1, NXN, MUC5B, NEUROD2, DYNLT1, EPB41L1, MEN1, XBP1, GPR68, PTEN, WNT2B, MAPK9, C3, DDX6, RNASE3, WAS, PSMC2, ABCC9, NBEAL2

Column: 12920_2022_1306_MOESM3_ESM.xlsx-GO_gene_sets_used_in_the_GSEA-Unnamed_288
Caption: Additional file 3. GO and KEGG gene sets used in the GSEA
Genes (310): TSC1, TMEM38A, UCHL1, ABCB4, PTPRS, TF, RIPK2, SLIT2, PIP5K1A, AVEN, BUB1B, SEMA5A, P2RY12, SPTBN1, PGM1, INSR, BLK, SESN2, WIPF1, MAP1B, RBM4B, TOLLIP, PCCA, PRNP, GOLGA5, B3GALT6, ATP7A, ERCC8, OFD1, CD36, GDF5, PRDM1, COL5A1, CD1E, PANK2, PSMB8, ITGBL1, DHH, RDH5, OSTM1, CTBP1, TRH, EBP, VPS16, DHCR24, C1QA, ATP6V1A, FANCA, CDC42BPA, DYNLT1, OVOL2, MAB21L2, GMNN, KRAS, SOS2, MYC, DNMT1, SLC7A5, ERCC5, SYTL4, PRDX6, NPL, PSAP, PRKCSH, MRPS11, AP3B1, PCBP4, RORA, GNB4, COL9A3, MRPS14, SETD3, GTPBP3, ARHGAP10, FGD3, SLC4A5, FYCO1, PHKB, BMPR2, PIGT, PSMD8, TCF20, WAS, MCM3AP, NDUFS7, TBX19, FARP2, RAC1, CUBN, PSPH, BMPR1A, PSME2, RYK, ZFYVE21, ATP10A, PPP3CA, STAT1, SMURF1, PDHB, RASAL1, FBXW11, TNF, SKIC2, NXN, PML, F2RL3, PRKDC, CBX8, BMP2, OR4M1, TAF1A, ALDH6A1, SH3GL1, RASGRP1, SPARC, TERT, KCTD7, RBM8A, BCL2, AACS, NOC3L, ALDH5A1, ABCD4, PORCN, TRIM4, MRPS6, TLR3, RPS3, PKP1, PTK7, THOC1, HDAC4, ATP8B4, PBXIP1, ALG9, CACNB3, ERCC4, STK3, NEFH, ALKBH1, HRAS, BDKRB2, CLPP, WWOX, CACNG8, FIP1L1, CNKSR2, ADAMTS10, MDH2, SHH, DIP2B, PRKCQ, IFT52, PPEF1, CSNK2A1, NDUFS1, RYR1, PIGO, PTGS2, TRPM2, UCP3, FKBP10, TESK1, EEFSEC, PLA2G10, CDKN2C, ZBTB24, CSPP1, SNAP25, SUCNR1, SCARB2, GOPC, HMGA2, WT1, CNTNAP2, CAT, PCK2, PIK3R5, CASK, G6PC3, RPL18A, ARHGAP24, ODAD4, SLC26A6, CLCN4, LCOR, RPA3, JAG1, OPRD1, SRC, FLI1, PRELP, PPFIBP1, YWHAG, CLIP2, RBM22, RNF14, LMNB1, UBE3B, NEUROD2, NPC1, BAK1, SLC13A5, SPMIP6, SKI, ELOVL2, NDRG4, UGT2B17, PRKACA, SRP14, XRCC4, SLCO2A1, TGFBR2, ACTG1, CLDN5, NOG, PCYT1B, LPIN2, ROCK2, TGFA, SOS1, YARS2, GNPTAB, PEX13, GNAO1, PPP3CB, PTK2, CCNB1, KLHL15, CCL5, TXK, ACTB, SH3GL2, EEF1A2, FBXL4, PDGFRB, PTAFR, GBA1, NIPBL, LPXN, SFRP2, SOD1, PEX3, PTEN, VAC14, MAP2K6, ADAMTSL2, RPL3, CEP63, SYMPK, SPATA7, TNFRSF10B, BCL2L1, CBL, EFTUD2, DGUOK, DOC2B, RBX1, PEX19, ZC3H8, TNFSF9, BMP7, IDS, IRX6, C2, POR, WNT9A, ADAM17, SLC30A5, SFPQ, UNC93B1, VNN1, ITCH, CCL28, IQGAP1, NAGLU, XPR1, PGM3, FAS, COL6A2, LDHA, RPL35, AIP, PEX16, ZFP36, DDX23, MKKS, SMC3, IFITM5, SLC25A1, RAP1B, TRIO, ERCC6, CC2D1A, BRCA2, SECISBP2, ALG13, TNMD, NHERF4, RNASE6, IL27RA, PTPRA, AZGP1, RHOT1, ZNF335, MCCC2, FLCN, SLC2A1, ULK1, ADSL

Column: 12920_2022_1306_MOESM3_ESM.xlsx-GO_gene_sets_used_in_the_GSEA-Unnamed_289
Caption: Additional file 3. GO and KEGG gene sets used in the GSEA
Genes (310): RHOF, PSEN1, SNCA, TNF, RPS3, NFIB, IL25, RPL19, CXCR4, DCHS1, AURKA, PSMB4, CCNA2, WDR4, WNK3, ADCY6, ZRANB3, APTX, IRS4, PTPN22, RORC, CYB5R3, MRPS35, RETNLB, PMM2, WT1, MCM2, USP7, VPS16, SLAMF8, THOC5, UTP14C, SMARCA1, ARID5B, COQ2, ABCC9, ALG13, STK4, CDH23, PER2, TGFB1, WEE1, ZNF41, NIPBL, SRP19, CASQ1, TRAF3, HEG1, RARA, DNAH5, SPTBN2, TRPV5, CHD7, NR1D1, COASY, SMARCD3, CHD8, SLC22A16, SNRPB, FANCL, CLEC3B, ABCD3, SMAD4, TPM3, MASP1, ROCK1, THOP1, SLC1A2, ERCC4, HERC1, DDX6, GSTO1, NCOR1, MAPK1, GDF5, PHLDB2, ECE1, BCL2, LAMA1, BAZ1B, PHKG1, DZIP1L, NSD1, WIPF1, RBM10, NOTCH2, DUSP26, ARMC5, RGN, DCLRE1C, PAK3, MLYCD, RNF5, RHBDF2, RGS5, ANKRD27, TGFB3, ZNF335, PDGFRB, FTO, SLC5A2, SYT7, CHST12, ERRFI1, PHKA1, EZH2, NOG, FADD, EOMES, NEFH, TLR4, TAOK1, PSMD10, ARHGEF5, SELP, CDCA7, LOXL3, ZNF668, CDH2, CDT1, FOXE3, MICAL1, LMO3, CFI, BSG, CD36, PSMD1, NOC4L, VGF, BMP2, PSMF1, TNIP3, CDK5R1, OR13G1, ZFYVE26, MYL2, CCNB2, PRCP, RPL15, PLA2G6, C3, ARHGAP9, PTGDR, GNE, TERT, MAFB, EPX, SCO2, SHOX2, TP53, CENPF, AP3D1, NCK2, ULK1, OPRK1, CPT2, AP3B2, HTR1A, PODXL, TKT, ZNF408, SOS1, BECN1, PPP3CA, CDH1, TRIM25, ATXN3, MVK, USP34, DOC2A, ARHGAP18, CBX2, ALS2, TSG101, SETBP1, DNAL1, SHMT2, GPX4, IDS, IMPACT, BRAF, C5AR1, TGFBR3, NAB2, BACH1, PARP16, BAX, IFT81, PPIG, SEMA4A, CDADC1, CYP26B1, ZNF304, KISS1, FBXW11, NLGN4X, NECAP1, HERC3, RSAD2, RDX, CEP70, IL27RA, TREX1, PTBP2, VRK2, TERF1, PKP2, TMOD1, LRRC8E, ARX, PTPRJ, TRAK2, SHROOM4, TNFRSF14, SMYD3, MAP4K3, PINK1, SMARCC1, PTPRM, TMEM47, KRT17, TRAPPC4, UMOD, ALKBH8, RARB, EPM2A, MIF4GD, SERINC1, BID, PSMD9, LITAF, CDC50A, NRP1, RYR2, PPFIA4, SOX4, IL17RC, SLC25A27, RYR1, CASP10, NDUFS2, CCDC8, ISLR2, CRTAM, TFE3, REN, RAPSN, STAT5B, MAP4K4, MECP2, HELLS, EPS15L1, CFAP418, LINS1, PARK7, ATP6V1B1, SATB2, CUL4B, TTC8, TNKS2, EDNRB, UBE2A, PRNP, BCL2L1, SGCB, ADNP, DMAP1, LONP2, MRPS5, TNFRSF10A, LAT2, SUPT3H, CYP2R1, SLC22A1, PTEN, CPNE3, RPL3L, PIGL, SMARCD1, CCNH, RNASEH2A, AP1S2, DPF2, IFNG, PHIP, RGS1, RAD51C, PLXDC1, CDKN1C, PIK3CD, SLC4A2, CDC6, C3AR1, TMEM67, SLC11A1, PITPNM1, MRPS9, ZNF592, TSC1, TPP2, CRX, BDNF, TNFSF4, TYRO3, DYNC1I2, HKDC1, ACTB, SLC38A5, TCN2, SLIT2

Column: 12920_2022_1306_MOESM3_ESM.xlsx-GO_gene_sets_used_in_the_GSEA-Unnamed_290
Caption: Additional file 3. GO and KEGG gene sets used in the GSEA
Genes (301): EBF3, CDSN, CCNB1, TNFRSF18, ZNF74, B3GALNT2, TRPM2, DDI2, SOX4, EPM2A, CYFIP2, MKKS, SMO, SOX10, CPLX1, MRPL41, LMX1B, CD99L2, BLK, RIN2, MMAB, HPS5, YES1, USP8, CTNNBL1, PPBP, CHST3, BAG4, FXR1, XRCC2, CCL28, BLTP1, PSMD11, PTPRO, WNK1, EPHB4, PPFIA4, FASTKD3, ST3GAL1, GALNT2, BAZ1B, ZC3H12A, CD33, SRP54, HERC2, PTEN, NUBPL, YY1, TBP, USP15, CITED2, CTCF, ABCG1, SART3, PLXND1, PSMD2, COL1A2, ROCK2, CYP27A1, RIPK2, NDUFB10, RYR3, ADA, FZD2, SOX18, STK11, WNT1, ERCC3, DDX21, COPS7B, WWOX, DOCK5, PIGV, HIP1R, B2M, NUMBL, SLC33A1, PSCA, RILP, KCNAB2, SNX14, TYROBP, WAC, SMURF1, ARX, CCNE2, RPS7, GDPD2, CACNB3, AFF4, SIN3A, TRIM63, PPM1D, SPHK1, CUL4B, WNK2, SLC20A2, CCR2, PRKCZ, SATB2, SLC22A6, WARS2, JAM3, RANBP3, CARF, WNT7A, MARK4, RUNX1, SMN1, STK3, ALG13, SORL1, CHEK2, TMEM109, PVALB, NDUFS3, TMSB4X, PRKACA, SMARCE1, CFLAR, VCP, RPS27A, JAG1, PSMD4, RNF128, MST1, CASP10, ZBTB4, VPS33A, LMNB2, LETM1, GDF15, SORT1, RPL3, SLC4A8, GUSB, STIL, WDR1, MICAL1, MRAS, OCRL, CDH2, DHDDS, ACTN4, EXOC1, GATAD2B, SRD5A1, SMAP1, PDP2, JMJD1C, PIGB, SYK, PHYH, WASL, PTPN22, PHKG2, EIF2AK2, ATP6V1A, TSPO, CACNG8, TRAF6, KRAS, NUP214, TGFBR2, ZBTB16, RERE, NXN, SLC12A6, BCAR3, DNMT1, TBK1, GALNS, PSAT1, PTGDS, SF3B5, ITK, CD81, MTUS1, AZGP1, MAGEL2, TGFA, TMPRSS3, RGS18, UCKL1, CARD11, DGUOK, RPL21, REST, BRCA2, P2RY12, PXN, RARB, SMARCA2, HDHD2, MRPS6, C1QB, DDX23, CDKN1B, PTN, CD36, VIP, CNOT6, CDKL5, CXCL12, PRPF3, GPR143, CFTR, RYR2, RFC2, BCL2L1, RPL4, SMPD3, TNFAIP3, FBN1, CCDC28B, NID1, RSPRY1, PLEK, FANCF, PPP3CB, MAPK1, TTN, SLC25A19, CACNG1, MYOCD, SRF, ACTR6, OTUD6B, ECEL1, DPYSL5, SLC35A2, HLA-DPB1, SHMT2, LATS1, GLI3, RPL30, PLCH2, TFF3, PPP1R1B, BCCIP, BNIP3, PYGO2, SMPD1, TNNT3, PPP1R15B, DYRK2, PCYT1A, DBNDD1, TGFB3, NLGN4X, OPRL1, CDK5R2, TKTL1, RPS6KB1, PLEKHM1, TBL1XR1, RBBP8, ARHGAP12, CASP1, ALG1, FANCL, FCGR2B, MTMR2, NUP88, NSD1, ADAM15, RPS24, PHEX, PLXNA3, CHD4, NCOR2, TFAM, SLC7A7, SEMA7A, OGT, PPFIA1, HAVCR2, PIK3CA, FARS2, RGS2, AXIN2, CLEC7A, OR2B3, ZNF687, AP3B1, KLK7, FAH, CD47, SLC1A3, SLC22A4, BBS4, CCDC62, NPHP1, TP53, NDUFS7, TMEM14B, TIE1, AGGF1, PURA, SFRP1, MLH1

Column: 12920_2022_1306_MOESM3_ESM.xlsx-GO_gene_sets_used_in_the_GSEA-Unnamed_291
Caption: Additional file 3. GO and KEGG gene sets used in the GSEA
Genes (302): PIGO, PITPNM2, KIF14, KY, ELOVL1, ERF, HYOU1, UMOD, RIN2, NSD1, ADAM17, IL12A, NCF1, FUNDC2, SFRP2, CAPN3, SOX10, SEMA3G, PRKACB, CLDN5, CACNG6, WFS1, SDCCAG8, KCNQ1, ZC3H14, SLC8A1, CAD, RARG, PPP1R9A, RAPSN, NFIX, LDB2, TIAM1, NLGN2, VAMP2, BBS2, NSDHL, MCTP2, RPL39, CCDC40, THBS1, STRN, GATA1, DDR1, NF2, STAT5B, ACTB, TK2, TAOK1, BRAF, BCL10, CDC7, WASL, SIAH2, PARS2, TWIST1, CASP9, RUFY1, DAZ3, SYDE2, SLC22A5, PHF6, RPL5, SELP, COASY, ZMPSTE24, MAN1B1, RET, PSTPIP1, STS, DZIP1L, ECE1, FAM20C, RBM4B, NUCKS1, ADSL, LZTR1, WDR4, PDGFRA, SEMA3F, BCL11B, NHERF1, PEX1, TSPY2, CD40, OCRL, PROK2, TPM1, RPL27, CNTNAP1, PTEN, TMEM43, DHFR, PMM2, BUB1B, TMEM127, PSMD12, NDUFV1, SEMA4G, TMTC3, CNTNAP2, RIOK2, RHOT2, PHKA1, NDRG3, PIGB, LIN7C, RPL3L, SRD5A2, ZAP70, SNCA, CREBBP, STX7, IRF2BP2, RYR2, PPFIA1, ATP6V1G1, ARHGAP19, TRIM52, ATG5, S100A1, SIN3A, PSEN1, FBLN5, TSLP, STARD5, SLC12A9, C5, TCF4, SLIT2, MAP2K2, RCE1, ZBTB16, PLS1, RAF1, SPINT1, CDK5R1, ALG12, HERC1, S100A8, MRPS5, CDKL5, OPRM1, PSMD10, ROCK1, AHNAK, PGS1, FLI1, SKI, GDNF, RAB3A, PPP1R15B, VPS18, BBS4, CAT, CBL, HIC1, TGFB1, OXSM, TFDP1, CACNA1A, LTBP4, TFRC, AP3B1, ACOX2, PML, TAP1, SUMO1, SYK, UBE2D3, IL17RC, MRPL40, CFLAR, CCNB2, DPAGT1, SRP68, SOCS5, ATRX, CDC42, MAP4K2, PPIA, CPNE1, WWOX, POLR3A, IGF1, GNA14, KCNE3, RPL22, SNRPA1, ADAMTSL2, CTBP1, RXRA, MTMR10, MTA3, SH3PXD2A, PIAS1, TLR3, DGAT2, ALS2, SORBS2, XRCC3, MPL, XPO5, MBD5, ATM, C1QC, GALNS, FZD2, WDR26, SMARCA4, SHH, OTX2, IFT88, SPIRE2, DDX6, CHD7, UNC119, NDP, TRIP11, RFX3, MAPK9, JAM3, MAP1B, PKLR, EIF2B4, QKI, MASTL, CASP8, CD19, PCYT1B, PEX12, ERCC6, ZC3H12A, GOLPH3, OR10C1, PTPRS, MAF, WRN, ARSA, SMARCB1, AIP, MBD2, AGRN, LRSAM1, NXN, PIK3CA, PTPN11, PSMD5, FADD, FGA, SOS1, RUNX3, SEC24C, CTDP1, SNRPB, SLC1A4, CHD8, ARID1B, BPGM, CLCF1, TNFRSF4, RAB33B, PIK3R3, GALNT10, PPP1R1B, DIABLO, RYR3, IRF6, LMNA, SCARB1, CNOT2, PRKDC, SP3, PICK1, GPHRA, CUL4B, CHMP6, CD44, DACT1, IL2RG, B2M, SLC2A1, ZNF606, TSG101, ZNF516, NMNAT1, PRRT2, C1R, BDNF, KCNAB2, DYNLRB2, DGUOK, BNIP2, IQGAP1, ARX, ENTPD7, ZNF174, ZYG11B, SRF, CALR, TBC1D15, C3AR1

Column: 12920_2022_1306_MOESM3_ESM.xlsx-GO_gene_sets_used_in_the_GSEA-Unnamed_292
Caption: Additional file 3. GO and KEGG gene sets used in the GSEA
Genes (299): MYLK2, POMT2, ERCC8, ZMPSTE24, SMARCAL1, PRKAR1A, MTMR9, TMEM38A, UBE3B, PLS3, IFRD1, HYAL3, GNB4, CCDC47, RPL23A, BAG4, CUL4A, P2RY12, GPHRA, SP1, APOL6, ACTL6B, PEX14, RHBDD1, SETD1A, RB1, RAB11B, TAF1, SVIL, PSMD11, CIZ1, XRCC1, FOSL1, SLC25A22, PSMD7, ACOX3, LRRK1, C1QBP, STAR, TRIM52, TFEB, NPFF, CD59, USP28, NUP155, MYOD1, MARK4, LANCL2, C4A, LPIN2, SLC2A11, C5AR1, ATCAY, BTRC, RLBP1, ZNF185, MRAS, ACTA2, PTEN, SLC39A4, VNN1, RPL6, SYT3, SPTBN4, AFF4, ST3GAL4, SYNGR1, CD44, WNT10B, FUS, NDUFS4, SORT1, NOS3, PSMD13, DYNLRB1, SMYD2, ZC3H12A, POLDIP3, SHOC2, JAM3, SOD1, PIGN, MRPL38, RANBP2, CD22, BICD1, POMGNT1, OR1D2, PLA2G4A, SPRY4, NTN1, CAMK1, RAF1, GUCA1A, SLC9A7, SCD, DOCK10, SRP72, LAMA1, PTK6, TAC3, ADAMTS1, DOCK7, S100A8, TGFB3, RPL4, OGDH, NXN, TWIST1, FXR2, RUVBL1, CLMN, MAP1B, EIF2B2, ALG14, VAV1, FH, UBE2L3, EIF2S3, SKIL, SEC24C, SMARCA4, PSMD3, SAMSN1, RPS6KA3, EGLN1, FGFRL1, SCN1B, COL11A1, GDNF, RAB3GAP1, DCLRE1B, SCARB1, SLC25A1, MTA3, NRL, RPS26, NDUFA12, RPL35A, CDT1, LETM1, RNF34, SLC1A5, ITGA6, RPS6KA4, PDPR, FHL1, NGLY1, PSEN1, SOD2, RASAL1, TBC1D3, SLC22A13, PIGL, C1S, RAC1, SLC8A2, BMP7, THRA, MICAL1, IRF6, SIPA1, SLC6A9, RPP25, PDHX, ELOVL4, TSPAN7, OGT, RFWD3, BAK1, AKT1, CSNK2A1, KALRN, HIF3A, TBCD, TNFRSF1A, GPHN, MST1, PLEKHA4, OBSCN, LMBRD1, PRKCD, NIPBL, TIAM1, CBFB, MFN2, TRPV1, CD3E, TBX18, DNAJC1, FANCL, RPL31, NEK9, RAB25, COG6, MRPL41, DHDDS, ZNF207, MCTP2, RAB5A, LDB2, S100A1, RHOA, SRD5A1, PHF6, SLC25A4, SPINT1, APRT, EIF2B5, OR2A2, PARP10, LRRN1, SRC, ROCK2, ZCCHC9, CXCL12, CHCHD2, PHIP, SERPINB11, CAV1, GBA1, ERCC1, PHKG2, AVP, WNK1, CMTM6, AP1S2, RAB3A, SLA2, PEX19, AGRN, CEP152, OFD1, VANGL2, MSH2, NR1H2, DNAJC19, TMTC3, GFI1B, RET, PRKACG, PPFIA3, PSMA6, CCNA2, RXRB, SPP1, STAC3, NEUROD2, CNTN2, ADCY6, NUCKS1, RGS10, TINF2, MAP2K4, SYNJ2BP, NRAS, MAP3K7, TNR, ATP6AP1, NDEL1, PKLR, CACNA1D, ACAD9, POLR3GL, TRIP13, HERPUD1, ATM, NAGK, HECW2, COX4I2, CANT1, DDI2, FBXO7, PTDSS1, TPR, EPB41L5, PAX8, SPAST, HIP1R, FRMPD4, HDAC9, NRP1, SPATA7, SLAMF8, AMIGO1, ALG13, LAPTM5, NR2F2, HAP1, GRIK2, S100A9, B2M, CD36, TFDP2, BMP1, HBA1, ASXL1, ARHGAP21, CAMK1D

Column: 12920_2022_1306_MOESM3_ESM.xlsx-GO_gene_sets_used_in_the_GSEA-Unnamed_293
Caption: Additional file 3. GO and KEGG gene sets used in the GSEA
Genes (301): RUNX1, SRP54, VCAM1, APOL5, CCND1, PEX16, NUDT16L1, PLA2G4A, EFTUD2, LZIC, CRLF2, ADIPOR2, RNF125, NUP214, RAE1, DHX33, RP2, KMO, SOX15, BRSK2, PSMB8, BCL10, TNXB, SNCA, BID, NUDT11, VPS13C, SHMT2, MRPL40, RPL7, CACNB3, PEX1, RPL24, CHMP2B, SORL1, MPND, MTA1, SCNN1G, TFRC, UCN, DCUN1D5, RBM39, CCDC47, TBL1X, RDH12, NOG, RPL5, MMAB, TGFBI, CHRNA10, USP36, BCOR, STAT3, SPG7, ATM, BRCA1, TNFSF14, PSMA1, SOS1, RET, TLR4, CHMP7, BARD1, UBE3B, RAB27B, FGA, FANCE, ACTL6B, DOK4, SOD1, GFI1B, SLC22A13, GPAM, CACNA1E, USH1G, TSPAN7, EIF2AK3, SCP2, THOC3, PKD2, IDS, TSC1, NUS1, CAV1, DYNLL1, MRPL36, GNPAT, ASXL1, S100A13, SLC39A4, ANTXR2, C2, ERCC4, TCHP, C4BPA, HSD3B7, EIF2B5, PRKRIP1, TBC1D24, SOX10, NOL3, IFIH1, PGM2, SOCS1, CD19, ATP7A, BMPR2, RSPRY1, SLC10A7, MYLK2, DCXR, FRAS1, HTR1A, CCR2, DHDDS, CD68, NONO, SLC4A1, CTDP1, ALMS1, ABCA4, NUP54, PINK1, SRGN, AP1M1, CSPP1, NLGN3, CD74, PSMD4, RPS6KB1, NSDHL, ZYX, RIMS2, PTDSS1, GATAD2B, XRCC4, NIPBL, BPI, HYOU1, PABPN1, USP45, ARPC5L, LDB1, FANCL, S100A2, HGS, PTPN3, ACP5, PPARG, RPS17, JMJD1C, AMN, TTYH2, PSME1, SLC1A3, PRDX6, NDUFS5, BTK, SEMA4A, BAZ1B, G6PC3, SLC39A14, EXOC4, COL12A1, SSR1, GYG1, SLC8A1, WFS1, NOTCH2, SEMA6A, CACNA1B, PIGV, TEKT1, SLC25A22, PEX3, MATR3, PSTPIP2, HDAC4, SHB, WDR73, MAPKAP1, SLC3A2, THBS4, RHEB, RASGRP1, RTP4, PTK2, SRPRB, MYO1A, SHH, VPS4B, AAAS, DUSP23, TMEM127, TLE3, FARS2, CD40, CDH1, PRKAG2, PRLR, TNRC6C, TBXA2R, S100A8, PRKAR1A, HAVCR2, BAD, CCBE1, RND2, CORO1B, CTNNBIP1, SPP1, SCN4B, BAG4, MKKS, RAD21, YARS2, TOE1, SRF, HDAC9, RXRG, GPR65, PTPN9, FADD, RNF8, VAV1, XPO1, PRKAA1, MRPL14, AFG3L2, TNFRSF1B, IFT74, RAC1, TGFB3, SPARC, CC2D1A, TTN, SFRP1, PDGFRB, PLAG1, ALDH6A1, HSPG2, INPP5E, TRPM2, SAFB2, RPS28, ADPGK, DMXL2, TLR2, LOXL3, CCNB1, FZD5, BMP2, PRDX2, PSEN2, MADD, RAP1GDS1, HYLS1, OR1F1, MYO7A, SLCO2A1, P2RY12, DHCR24, PHYH, RPL26, TP53, KCNQ1, PSMD12, PTN, RNF135, PPFIA3, NDFIP1, SLC25A23, RAB18, PRKCE, PSMD8, NUP85, SURF1, TCEA2, UBA52, NAGLU, SAA1, MCFD2, CAV2, PSRC1, ZFYVE16, PNPLA8, SLC17A5, ELL3, NR1H4, DPP9, DPF2, TAOK1, SLC7A7, SLC11A1, CASP2, VPS18, PRPF3, NFKB1, SPATA7, SLC25A4, GNS

Column: 12920_2022_1306_MOESM3_ESM.xlsx-GO_gene_sets_used_in_the_GSEA-Unnamed_294
Caption: Additional file 3. GO and KEGG gene sets used in the GSEA
Genes (306): EBP, EPB41L5, CALB1, PSTPIP1, WDR13, PTAFR, RPS29, SOCS1, RHBDF1, USP27X, VPS11, FBLN1, TSPO, SLCO2A1, ACSBG2, LPGAT1, BBS9, CASK, MAP2K2, NHERF4, S100A4, PINK1, SREBF1, TCP1, PRKAR1B, PARD6G, FANCB, PSMC1, PPP2CA, SFXN1, SLC39A7, NOL3, RAC3, HAP1, TRIM39, HPGD, SH3PXD2B, SHC1, DUSP11, SRC, PURA, BCAS3, BNIP3, PDLIM1, RPS27, ASAH1, PSME2, CEP290, DHX16, LMO4, IFNGR1, NR1D1, TSG101, MARK4, RYR1, DOCK8, GATA5, WFDC8, TEK, HMGA2, HNMT, CAPN1, EP400, ARHGEF7, CD79A, CRB1, MRPL38, TPSAB1, PPM1A, GALE, STAG2, BTK, COQ2, SSR2, RAD54L, PRCP, CAMTA1, TSC1, ATM, MYO7A, RIMS3, RPL26, TCHP, RARRES2, CYBA, PSMD9, RSPRY1, DIP2B, ERLIN2, GBF1, SRI, POLR3A, GMFG, LAMA3, TWSG1, PEX19, CNTNAP4, THBS1, CDH26, SNCA, ACTG1, CLPX, RALB, BAZ1B, ARID5B, ENPP1, MAD1L1, OFD1, XRCC5, SLC9A1, SLC35B4, TRPC7, NDUFS8, SCN5A, RAC2, DGUOK, FGFRL1, PITPNM1, BIK, FASLG, PARP10, TSFM, COL6A1, BRS3, SSH1, PDGFRA, PRKCD, NUP54, HAVCR2, PIGO, ARX, TOP1, RPS19, BRIP1, YWHAE, DPM3, MYH3, IRAK4, GMPPB, OR2C1, CLEC7A, TNF, APOL4, REXO4, TGFB1, TCF7, ZNF484, ANXA8, B3GAT3, CBS, PSMA2, ATXN2, ARV1, PPP1R15B, PTPN13, PRKCA, SRCAP, PHACTR2, CHRNA10, PRDX6, SMO, NUBPL, DNAJB14, BGLAP, ARL6IP6, TRAPPC4, HOXA2, ST14, CARD11, SESN2, NEIL1, PTPN3, ERCC3, AGL, TNNI3, UMOD, TNFSF13, TMOD1, NR1H2, MRPS26, SAA1, WAS, NADSYN1, WDR59, PTPN11, POMGNT1, NDUFS1, MAPKAPK5, ST3GAL4, SEMA5A, IFT57, CDC5L, CD28, SPTA1, IPPK, NEK9, GCM2, NR2E1, SLC5A2, AP3D1, PHGDH, CAV3, RGS5, POMT2, KEAP1, RPS26, BCORL1, SLC8A3, FZD2, CRADD, BCKDHA, SERPINH1, TREX1, ZNF142, CNNM2, AP3B1, SFRP1, FOXP1, GLDC, PHEX, ZW10, USP5, GTF2I, PLP1, MYCN, BMPR2, OGT, UBB, POLA1, BMP5, TWIST1, EXOSC9, AGTRAP, SOS1, ABCB6, PTPRO, CAPG, RPGR, PSMD13, AHNAK, SAV1, TRIM25, NLGN4X, CC2D1A, CBX4, CD74, NMNAT1, SUPV3L1, MRAP, CUL7, SRP54, RPL6, TPP2, EPB41L1, RPL7A, RET, SSRP1, DTNA, CDK5RAP3, ADAM18, HRAS, LMNB2, MID1IP1, AKAP12, CHRNA9, TMBIM1, TLR4, CNOT12, HYAL3, SPAG4, TBX6, BAG4, TNFSF9, SKIC8, EDNRB, PAX8, TUBA1A, LMNA, TDP1, MTMR6, HEG1, MME, GALK1, TALDO1, PTPRF, ANTXR2, CCDC47, FRG1, EXT1, BRAF, PSMB8, RUNX3, MRPL34, CHMP7, SNX17, ZNF81, SLC1A2, XRCC4, PRRT2, TBK1, THRAP3, PTPN22, DPF2, C4BPB, CALM1, GATA4

Column: 12920_2022_1306_MOESM3_ESM.xlsx-GO_gene_sets_used_in_the_GSEA-Unnamed_295
Caption: Additional file 3. GO and KEGG gene sets used in the GSEA
Genes (303): TNFAIP3, CLDN5, MRPL32, ALDH6A1, GPX4, LMNB1, TMSB4X, RPS23, MED12, RPL18, IL12A, CBFA2T2, ATP6V0D1, XPO4, NDUFS3, PDE8B, SCN10A, APOL3, PSMC2, GRK1, PELI1, ISLR2, SETBP1, PRPF4, RANBP3, CALM1, HSP90B1, SLC4A5, STAT1, LONP2, PRKCQ, CHD8, XPNPEP2, ZNF598, KIF3B, SF3B1, REST, SRF, USP44, NF1, SMO, ZMPSTE24, ARX, THBS4, MTA2, CHD7, USP8, GABRD, POR, MRPL36, WDR1, CXCL12, WDR19, GTF2I, ETV6, NDP, ACE2, SCN5A, CHRNG, PPM1F, RB1, RYR1, CDK5RAP2, MIXL1, RYR2, MYADM, ATRX, STRN, SEH1L, SOD2, PTPRK, TNNT2, NDUFV2, PREX1, ROCK1, TRIM8, STXBP3, SOX10, SLC1A3, MRPS26, PIGV, HIP1R, PRPH, TAF2, RMI1, SHH, KIF22, DHDDS, SFRP2, ELN, LRP8, NUP214, CPT2, CATSPER1, TANC1, TRIM5, BAZ1B, SLC18A2, ACTG1, AFAP1L2, RASIP1, BNIP3L, PMM2, TNFSF18, PRKAR2A, TPSAB1, SLC6A9, EIF2B2, PPP1R9A, VNN1, MAPKAPK5, TCF7L2, TGM2, RPS6KA3, BOLA3, NFKBIZ, PROP1, ATCAY, CDKL5, CEACAM1, SETD1A, TOP3A, TBL1Y, SOS2, FAT4, RPL8, IFIH1, BMP7, PPM1B, PRKCI, IRS2, BAG3, CALB1, RNF8, S100A5, SGPL1, SLC4A1, SPINK2, RASAL1, SPTAN1, PLCH2, FANCL, UBE2A, RPS17, MAB21L1, RFT1, DUSP16, BECN1, CDAN1, VANGL2, BRSK1, IL2RB, UBE2V2, RSPO2, TWIST1, PPM1D, ZFP36L1, SLC22A4, IQSEC2, HSD17B8, STX1A, FAH, PLOD1, S100A14, CDK10, LRP5, GRIA2, ATP13A1, PTPN22, JAG1, SPHK2, TRPC7, SLC25A1, SPRY4, TEK, PPP1R9B, TAP1, CACNA1A, TOP2A, ARV1, RAB18, ZW10, LZTR1, CHMP7, PTEN, MYO9A, MYO7B, FSD1, CAPZB, BUB3, BRIP1, AGRN, NPM1, MTR, RPL27, BRCA2, VASP, WNT1, OXTR, PTPRG, WNK1, BAX, PCYT2, IKBKG, CLCN2, MRPS24, RAN, BDKRB1, B2M, SSR3, PANK4, CD79B, MCTP1, GALNS, PHIP, VIP, SRD5A1, PTPRA, KLF7, SQSTM1, PSMD12, NR1H4, CAPN2, PLEK, RAP2A, TF, CALCR, SLC5A3, TAPBP, FLI1, TMEM107, EVC2, MPL, ZC3H12A, PARN, MAFB, RAC1, ROPN1L, SSH2, GLB1, PTK6, CHD2, RPL7, PSMD5, FXR1, PPP1CB, PTPN6, SPATA2, PRG2, TNFSF12, MEN1, HPGD, RNF103, CBFB, SCO2, KRT20, PSMA3, GNPTAB, RASA1, HSPD1, C5, RGS11, COX5A, VAV1, NHERF1, IFNGR1, STX16, PSME1, RIPK2, CD47, CD80, OTUD6B, EXT2, PIK3CA, LMBRD1, RANGAP1, CLCN4, LAMA3, GAB2, COX6B1, SOD1, PRKAG3, UBC, CDT1, S100A6, HPS4, PLAG1, PRNP, PURA, TMSB4Y, SEMA3E, MYO1E, PSMD10, WTAP, SFXN5, TBC1D4, SKIL, PARD6B, TTF2, SPOCK2, SNCA, AHSG, SKAP1
